Paper: PMC8479788 (part 2 of 4)
Gene lists read by software from the paper's tables and supplementary files (Rummagene). Names were converted to human gene symbols, whatever the organism studied; row order is not kept.

Column: mmc2.xlsx-Table_S1-brown
Genes (1580): AAMP, AATF, ABCA4, ABCA7, ABCB11, ABCC1, ABCD2, ABCG1, ABHD18, ABI3, ABITRAM, ABL2, ABRACL, ABRAXAS2, ABT1, ACAP1, ACAT2, ACBD3, ACIN1, ACSL5, ACTR3C, ACVR1, ADA, ADA2, ADAM8, ADAT2, ADCY3, ADGRG3, ADISSP, ADM5, ADRB1, ADSL, AFMID, AGAP1, AGFG1, AGFG2, AGMAT, AHI1, AIF1, AKAP14, AKNA, ALDH16A1, ALDH5A1, ALG1, ALOX12B, ALOX5AP, ALS2, ANAPC16, ANAPC2, ANGPTL8, ANKEF1, ANKLE1, ANKRD22, ANKRD27, ANKZF1, ANO9, ANP32A, ANP32E, ANXA5, ANXA7, AP1G2, AP2A1, APBA3, APBB1, APIP, APOBEC3C, APOBEC3G, APOBR, APOL3, APOL4, ARAF, ARFGAP3, ARGLU1, ARHGAP10, ARHGAP25, ARHGAP27, ARHGAP30, ARHGAP4, ARHGAP45, ARHGAP5, ARHGAP9, ARHGDIB, ARHGEF4, ARHGEF6, ARID1A, ARID3A, ARL14, ARMCX3, ARMCX5, ARPC1A, ARPC5L, ARRB2, ASAP2, ASCC1, ASF1A, ASH1L, ASIC1, ASNS, ATAD2B, ATAD3A, ATF4, ATF5, ATIC, ATP2A3, ATP5F1D, ATP5IF1, ATP8B4, ATXN2L, AVPR1A, AXDND1, BACH2, BANF1, BATF, BATF3, BAZ1B, BBS9, BCAT2, BCL11B, BCL2L1, BCL2L11, BCL2L2, BCOR, BCS1L, BEX3, BICRA, BIK, BIN2, BIRC3, BLK, BLM, BLZF1, BOD1L2, BORCS8, BRD3, BRD4, BSPRY, BTBD2, BTG4, BUD13, C10orf143, C11orf21, C11orf24, C16orf54, C19orf73, C19orf81, C1QBP, C1QTNF7, C1orf105, C1orf87, C20orf204, C2orf15, C9orf78, CABIN1, CABS1, CAD, CALCOCO2, CALML4, CALU, CAMK1D, CAMK4, CAMKK2, CAMSAP3, CAPN12, CAPN6, CAPNS2, CAPRIN2, CARD8, CARHSP1, CARMIL2, CARS2, CASP2, CASQ1, CATSPER3, CBFA2T3, CBFB, CBX2, CCAR2, CCDC136, CCDC141, CCDC28A, CCDC28B, CCDC34, CCDC59, CCDC61, CCDC85B, CCDC88C, CCDC97, CCL5, CCNB1IP1, CCR5, CCR7, CCR8, CCRL2, CCT6B, CD1B, CD244, CD247, CD37, CD38, CD3D, CD3E, CD3G, CD48, CD5, CD52, CD53, CD59, CD6, CD69, CD7, CD70, CD72, CD79A, CD84, CD96, CDC14A, CDC42SE2, CDCA7, CDKN2D, CDT1, CEACAM19, CEBPG, CEL, CELSR3, CENPB, CENPH, CENPT, CENPV, CEP120, CEP20, CEP76, CEP85, CERS5, CES3, CFAP119, CFAP97D1, CGAS, CHCHD1, CHRNA6, CHRNB1, CHTF8, CIB3, CIBAR1, CIMAP2, CIMIP4, CIRBP, CISH, CIZ1, CKM, CLASRP, CLEC12A, CLEC1B, CLEC2D, CLEC3A, CLEC7A, CLIP2, CLN5, CLOCK, CLPP, CMAS, CMIP, CNOT10, CNOT3, CNOT8, CNOT9, CNTRL, COG8, COLEC11, COMTD1, COPS3, COPS7B, COQ10B, COQ8A, CORO1A, CORO1B, CORO2A, CORO7, COX10, CPNE7, CPSF1, CPSF3, CPSF7, CRACR2B, CREB3L3, CRHR2, CRIP1, CRLF2, CRLF3, CRLS1, CRNN, CRYBB3, CRYGD, CRYGS, CSF2RB, CSK, CSNK1G1, CSRP3, CST7, CSTA, CTDNEP1, CTH, CTNNA1, CTR9, CTRL, CTSS, CTSW, CTU2, CUEDC2, CUX2, CUZD1, CWC25, CXCR3, CXCR4, CXXC4, CXorf65, CYB5D1, CYB5R1, CYBA, CYFIP1, CYFIP2, CYLD, CYP26A1, CYP2F1, CYP2R1, CYP3A7-CYP3A51P, CYRIB, CYSLTR1, CYTH1, CYTH4, CYTIP, DAG1, DCAF1, DCAF15, DCAF4, DCD, DCLRE1A, DCST2, DCTPP1, DCUN1D1, DDIT4, DDX11, DDX19B, DDX28, DDX51, DDX54, DEF6, DEF8, DENND11, DENND1B, DENND1C, DENND3, DENND4A, DENND6B, DFFA, DFFB, DGKE, DGKZ, DHX34, DIAPH1, DICER1, DLG3, DLGAP3, DLX4, DMAC1, DNA2, DNAAF8, DNAJA3, DNAJB2, DNAJC12, DNAJC19, DNAJC3, DNAJC7, DNAJC8, DNMT1, DNPEP, DOCK1, DOCK2, DOCK8, DOK2, DOT1L, DPP3, DPP7, DPP9, DPY19L1, DRAXIN, DSCAML1, DTD1, DUS2, DUS3L, DUSP15, DUSP2, DYDC1, DYNLL1, DYSF, E2F2, E2F4, EBP, ECE2, ECSIT, EDC4, EEF1AKMT2, EEF1E1, EEFSEC, EFHC1, EFHD2, EHBP1, EIF1AY, EIF3G, EIF3M, EIF5A, EIPR1, ELAC2, ELF1, ELMO1, ELMO3, ELOA2, ELP5, EMB, EMID1, EML6, ENDOG, ENTPD1, ENTPD4, EPB41, EPB41L4B, EPCAM, EPHA1, EPHB6, EPHX3, EPOP, ERAL1, ERAP1, ERGIC2, ERI1, ESPL1, ETS1, EVI2A, EVI2B, EVI5, EVL, EXOSC2, EXOSC5, EXOSC6, EXPH5, FAAH2, FABP6, FAM107B, FAM110A, FAM120AOS, FAM124B, FAM216A, FAM24B, FAR1, FARSB, FAS, FASLG, FAU, FBL, FBP2, FBRS, FBRSL1, FBXL12, FBXL6, FBXO27, FBXW9, FCHO1, FCHO2, FCHSD2, FDFT1, FEM1A, FERMT1, FERMT3, FGD3, FGF16, FGF17, FGF20, FGR, FKBP5, FKBP9, FLI1, FLOT2, FMNL1, FNBP1, FNDC3A, FOCAD, FOXN3, FPGS, FRS3, FSD1L, FTH1, FUCA2, FUT8, GAR1, GATA3, GBP4, GBP5, GBX1, GCHFR, GCNT1, GCSAM, GEMIN4, GEMIN7, GET4, GFI1, GFPT1, GIMAP6, GIMAP8, GINS2, GLDC, GLE1, GLUD1, GLYR1, GMCL1, GMFB, GMFG, GMIP, GNA15, GNB1L, GNB4, GNG12, GNG4, GNLY, GNMT, GOLGA6L2, GOLGA8N, GOLT1B, GON7, GORASP2, GOSR2, GPA33, GPHA2, GPIHBP1, GPN1, GPR132, GPR160, GPR171, GPR174, GPR18, GPR183, GPR20, GPR65, GPR68, GPSM3, GRAP, GRIPAP1, GRK2, GSDMB, GSE1, GTF2F1, GTF2H3, GTF3A, GTF3C5, GTPBP6, GTSF1, GZMA, GZMM, H3C1, H3C3, HADH, HAUS1, HAUS5, HAUS7, HCFC1, HCLS1, HCN1, HCST, HDAC1, HDGFL3, HDHD5, HEBP1, HECA, HENMT1, HIC1, HIF1A, HIP1R, HIRIP3, HLA-DOB, HMMR, HNRNPC, HNRNPF, HNRNPK, HNRNPL, HNRNPUL1, HOXA10, HOXA6, HOXB9, HOXC8, HPGDS, HPRT1, HSF1, HSF2, HSH2D, HSPB1, HSPBP1, IARS1, ICAM2, ICAM3, ICOS, ICOSLG, IDH2, IGF2BP1, IGLL1, IGLON5, IKBKE, IKZF1, IKZF2, IKZF3, IKZF4, IKZF5, IL10, IL12RB1, IL16, IL1RN, IL2, IL21R, IL23A, IL27RA, IL2RB, IL2RG, IL32, IL4I1, IL9R, IMMP1L, IMPDH2, INAFM1, INAVA, INHBE, INIP, INO80E, INPP4A, INPP5D, INPP5E, INSIG1, IPCEF1, IQCB1, IQGAP2, IRAG2, IRAK1BP1, IRF2, IRF5, IRF8, ISL2, ISX, ITGAL, ITGB2, ITGB7, ITK, ITM2A, ITPA, ITPRIPL2, IZUMO4, JAK3, JAKMIP1, JAML, JMY, JUND, KARS1, KAT2A, KAT6B, KAT8, KATNA1, KATNB1, KCNH4, KCNK5, KCTD15, KCTD3, KDELR2, KDM1A, KDM4B, KEAP1, KHDC1, KHSRP, KIAA0232, KIAA1586, KIAA1958, KIF21B, KIF22, KIF24, KIF3B, KIR2DL1, KIR2DL2, KIR2DL3, KIR2DL4, KIR2DL5A, KIR2DS1, KIR2DS2, KIR2DS3, KIR2DS4, KIR2DS5, KIR3DL1, KIR3DL3, KIR3DS1, KIRREL2, KLC2, KLC4, KLHDC10, KLHDC3, KLHDC4, KLHDC7B, KLHL21, KLHL6, KLHL7, KLHL9, KLRB1, KPNB1, KPTN, KRCC1, KRI1, KSR1, KYAT1, LAG3, LAIR1, LAIR2, LAMP2, LAMP3, LAPTM5, LAS1L, LAT2, LAX1, LBR, LCA5, LCK, LCN6, LCP1, LCP2, LDAH, LEAP2, LENEP, LENG8, LGALS1, LGALS9, LGMN, LHX3, LIAS, LIG1, LIG3, LILRB5, LIMD2, LIME1, LIN28B, LIPC, LIPE, LMNB1, LMNB2, LMNTD2, LMTK3, LNPEP, LONP1, LPIN2, LPP, LPXN, LRCH4, LRIG1, LRP6, LRRC14, LRRC61, LSM12, LSM7, LSP1, LST1, LTA, LTB, LTB4R, LTBR, LTV1, LYLDT1, LYPD4, LYRM1, LYRM7, MACROD1, MAD2L2, MAF1, MAGEB1, MAGOHB, MANBAL, MAP2K7, MAP4K1, MAP7, MAPK12, MAPK13, MAPK1IP1L, MAPKAPK3, MARF1, MARVELD1, MATK, MATN4, MAZ, MBOAT2, MBTD1, MCEMP1, MCM2, MCM3, MCM6, MCM7, MCM9, MCTP2, MED1, MED19, MED30, MEIOC, METRN, METTL4, MFNG, MICOS13, MICU1, MIER2, MIS12, MIX23, MKNK2, MLKL, MMAB, MMP9, MOB3A, MON1B, MON2, MPND, MPST, MRPL11, MRPL14, MRPL16, MRPL18, MRPL2, MRPL4, MRPL45, MRPL54, MRPS2, MRPS26, MSANTD1, MSL2, MSN, MSRB1, MTA1, MTA2, MTF2, MTFR1L, MTFR2, MTHFD2, MTM1, MTO1, MUC12, MUS81, MVB12B, MXD1, MYB, MYBBP1A, MYH3, MYO18B, MYO1B, MYO1F, MYO1G, MZB1, N4BP2L1, NAALADL2, NAB1, NADSYN1, NAPA, NAPSA, NAT10, NBEAL2, NCF2, NCF4, NCKAP1, NCKAP1L, NCOR1, NCOR2, NCR2, NCR3, NDFIP2, NDST2, NDUFAF5, NEIL3, NELFB, NEURL4, NFATC3, NFE2L2, NFKB1, NFKB2, NFKBIB, NFKBIE, NHERF1, NINJ2, NIP7, NKD2, NKG7, NKIRAS1, NKX2-2, NLE1, NLRC3, NMRAL1, NOB1, NOL8, NOLC1, NOM1, NOP14, NPM3, NPTN, NRARP, NRROS, NRXN2, NSMCE4A, NTHL1, NTNG2, NTRK1, NUCB2, NUCLEOLIN, NUDC, NUP160, NUP188, NUP210, NUP37, NUP62CL, NUP88, NXT1, OBSCN, OCRL, ODAD1, ODAD4, ODF2, ODR4, OGN, OGT, OPRK1, OR10D3, ORAI2, ORMDL2, OSBPL7, OSGEP, OSM, OTULINL, P2RX5, P2RY10, P2RY8, P4HTM, PACS1, PAK2, PALB2, PAM16, PANK2, PAQR8, PARP16, PARVA, PARVG, PASK, PAXX, PCBP4, PCID2, PCK2, PDCD2, PDCD2L, PDCD4, PDE4A, PDE4D, PDE6G, PDE7A, PDPR, PELP1, PER2, PEX16, PEX3, PFAS, PFN1, PGAM2, PGAP2, PGBDF, PGD, PHF10, PHF19, PHKA1, PHLDA1, PIAS4, PIGL, PIK3CA, PIK3CD, PIK3CG, PIK3R5, PILRA, PIM1, PIM2, PIP, PITHD1, PITPNM2, PJA1, PKN1, PLAC1, PLAC8, PLCG2, PLEK, PLEKHA3, PLEKHO1, PM20D2, PML, PMPCA, POC1B, POLA2, POLD1, POLE3, POLM, POLR2H, POLR3C, POLRMT, POMT1, POT1, PPA1, PPFIBP1, PPM1G, PPP1R16B, PPP2R2D, PPP2R3A, PPP4C, PPP6R1, PRAM1, PRDM2, PREPL, PRF1, PRIM1, PRIM2, PRKCH, PRKCQ, PRKD1, PRKX, PRMT1, PRMT2IP, PROSER1, PROSER3, PRPF19, PRPS1, PRPSAP2, PRR14, PRR22, PSD4, PSMB1, PSMB10, PSMB3, PSMB6, PSMD3, PSMD7, PSMF1, PSMG2, PSTPIP1, PTAFR, PTBP3, PTGER2, PTGER4, PTH2, PTK2B, PTP4A3, PTPN2, PTPN20, PTPN22, PTPN3, PTPN4, PTPN7, PTPRA, PTPRC, PTPRCAP, PTPRS, PUS1, PVRIG, PXDC1, PYCR3, PYGM, PYM1, QSOX2, RAB11B, RAB13, RAB1A, RAB2A, RAB33A, RAB37, RAB39B, RAB9A, RABEPK, RABL6, RAC1, RAC2, RAD21, RAD51D, RAD9A, RANBP3, RANGRF, RAPGEF1, RASA2, RASAL2, RASAL3, RASGRP2, RASSF2, RASSF5, RASSF8, RAVER1, RBBP4, RBCK1, RBKS, RBM10, RBM3, RBM38, RCC2, RCL1, RCSD1, RDX, RECQL, REPS2, REXO4, RFC2, RFESD, RFK, RFX5, RFXAP, RGL4, RGS16, RHBDF1, RHEBL1, RHOF, RHOG, RHOH, RHPN1, RILPL2, RIN3, RLIG1, RMND1, RMND5A, RNASEH2A, RNASEH2B, RND1, RNF126, RNF166, RNF208, RNF220, RNF44, RNLS, ROCK2, RORB, RPA1, RPA2, RPE, RPIA, RPL36, RPL7L1, RPP40, RPRM, RPS27L, RPS6KA1, RPS6KA5, RPS6KC1, RPTOR, RRP15, RSL24D1, RTN4IP1, RUVBL1, RWDD2A, RXFP1, RXRA, S100A13, S100A4, S100P, S100Z, S1PR4, SAFB, SAMD10, SAMD3, SAMD4A, SAMSN1, SAPCD2, SARS2, SART1, SASH3, SATB2, SAV1, SCAF1, SCAI, SCARF1, SCFD1, SCLY, SCP2D1, SCRN3, SEC14L1, SEC62, SEH1L, SELENOW, SELPLG, SEMA3G, SEMA4D, SERP2, SERPINE2, SESN2, SF1, SF3A2, SF3B5, SFI1, SFMBT2, SFTPB, SFXN2, SGF29, SH2B2, SH2D1A, SH2D2A, SH2D3A, SH2D3C, SH3GLB2, SHKBP1, SHLD1, SHMT2, SHOX2, SIAH2, SIDT1, SIM1, SIN3A, SINHCAF, SIT1, SIVA1, SLA2, SLAMF6, SLC10A7, SLC17A1, SLC17A5, SLC1A5, SLC22A9, SLC25A10, SLC25A19, SLC25A23, SLC25A38, SLC26A8, SLC27A2, SLC27A5, SLC29A1, SLC29A3, SLC35F5, SLC37A1, SLC38A1, SLC38A5, SLC39A3, SLC41A1, SLC43A1, SLC43A2, SLC49A3, SLC5A8, SLC8A3, SLFN12, SLFN13, SLFN5, SLIT1, SMAP2, SMARCA2, SMARCAL1, SMARCB1, SMARCC1, SMCHD1, SMG6, SMG9, SMIM24, SMKR1, SMPDL3A, SMR3B, SMYD4, SNAI3, SNAPC4, SNRNP40, SNRPA, SNRPB, SNRPF, SNX13, SNX18, SNX20, SNX24, SNX5, SNX9, SOAT2, SOWAHC, SOX21, SOX3, SP1, SP110, SPACDR, SPATA12, SPATA2L, SPDYE2, SPIB, SPIN3, SPINDOC, SPINT1, SPINT2, SPNS3, SPOCK2, SQSTM1, SRF, SRGAP2C, SRI, SRPRA, SS18L2, SSB, SSBP3, SSNA1, ST8SIA4, STAC3, STAG2, STAM2, STAP1, STAR, STAT5A, STAT5B, STIM1, STK16, STK32C, STMN4, STOX1, STRAP, STRBP, STS, STUB1, STX11, STXBP2, STYK1, SUB1, SUCNR1, SUN1, SUPV3L1, SUSD3, SUV39H1, SUZ12, SVOPL, SYMPK, SYNE3, SYTL1, SYTL3, TAF15, TAF1L, TAGAP, TAMM41, TANC1, TANC2, TAOK1, TAP2, TARP, TASL, TBC1D10C, TBC1D12, TBC1D31, TBC1D5, TBL1X, TBP, TCEAL1, TCEAL4, TCEAL8, TCEAL9, TCF20, TCF24, TCF3, TCF7, TCOF1, TDP1, TDRD5, TEAD1, TEDC1, TES, TESPA1, TEX22, TEX28, TEX30, TEX35, TFAP4, TFB1M, TFDP2, TFEC, TFR2, TGIF1, THOC1, THOP1, THYN1, TIAL1, TIFA, TIGIT, TIMM13, TIMM17B, TIMM44, TIPE2, TIPRL, TJP3, TLE3, TLN1, TMC8, TMCO6, TMEM127, TMEM131, TMEM131L, TMEM154, TMEM156, TMEM160, TMEM17, TMEM170A, TMEM176A, TMEM181, TMEM203, TMEM234, TMEM235, TMEM250, TMEM259, TMEM267, TMEM39B, TMEM86B, TMF1, TNF, TNFAIP8, TNFRSF10A, TNFRSF11A, TNFRSF18, TNFRSF1B, TNFRSF8, TNFSF10, TNFSF14, TNFSF8, TNFSF9, TNS3, TNS4, TOGARAM2, TOP2B, TOR1AIP2, TOR3A, TOX, TPGS1, TPP2, TPRG1L, TPRN, TRABD, TRAF3IP3, TRAPPC12, TRAPPC5, TRAPPC6A, TRAT1, TREML2, TRIB3, TRIM14, TRIM25, TRIM28, TRIM32, TRIM44, TRIM54, TRIM59, TRIP4, TRMT10A, TRMT11, TRMT2B, TRMT6, TRPC5OS, TRPM5, TRRAP, TSC22D3, TSEN54, TSNARE1, TSPAN18, TSPAN2, TSPAN32, TSPAN6, TSSK4, TTC27, TTC32, TTC7A, TTLL11, TUBA4A, TUBB2A, TUBE1, TUBGCP2, TUFM, TUNAR, TWF1, TXNIP, TYK2, U2AF2, U2SURP, UACA, UBAC1, UBALD1, UBASH3A, UBE2S, UBE3C, UBR1, UBTF, UBXN11, UCN3, UCP2, UFSP2, UGGT2, UGT1A1, UHMK1, UNC13D, UNC45B, UNG, UROS, USO1, USP20, USP37, USP44, UTP4, UTRN, UXT, VASP, VAV1, VIM, VPS37C, VPS51, VRK1, WAS, WASL, WDR18, WDR5, WDR54, WDR59, WDR74, WSB2, WWOX, WWP2, XAB2, XAF1, XCL1, XPO5, XPO6, XRCC3, XRCC5, XRN2, YAE1, YAP1, YARS1, YDJC, YEATS4, YJU2, YWHAE, YY1, ZAP70, ZBED3, ZBTB14, ZBTB16, ZBTB32, ZBTB4, ZBTB45, ZBTB48, ZBTB6, ZC3H12B, ZC3H12D, ZC3H18, ZC3H8, ZCCHC3, ZCCHC8, ZDHHC16, ZFAND2B, ZFAND4, ZG16B, ZGRF1, ZHX2, ZIC2, ZMYM3, ZNF112, ZNF142, ZNF217, ZNF223, ZNF234, ZNF250, ZNF251, ZNF254, ZNF267, ZNF273, ZNF282, ZNF30, ZNF414, ZNF43, ZNF430, ZNF431, ZNF451, ZNF461, ZNF48, ZNF493, ZNF57, ZNF628, ZNF708, ZNF738, ZNF780A, ZNF827, ZNF839, ZNF85, ZNHIT3, ZNRF1, ZSCAN25, ZZEF1

Column: mmc2.xlsx-Table_S1-darkred
Genes (147): AAR2, ABLIM1, ACBD6, ADAMTS17, ADIPOR1, AGTPBP1, ALDH2, ANGPT2, APC, APOC1, ARHGEF17, ARL8A, ATF6, ATMIN, ATP6AP1, BEX2, BEX4, BRD7, C16orf89, C6orf52, CACNA1D, CCDC154, CFAP20, CHD9, CLK1, CORO2B, CRAMP1, CRBN, CSAD, CSNK2A2, CSRP1, CTDSPL, DENND2B, DHPS, DIDO1, DTX4, ENTREP3, FAM124A, FAM168A, FAM193B, FAM8A1, FBXO25, FBXO46, FMR1, FOXO1, FUNDC2, GABBR1, GABPB2, GLCCI1, GORASP1, GPR37, HBP1, HECTD4, HIVEP1, HNRNPU, KANSL1L, KBTBD7, KDM3B, KIFC2, LDLRAD4, LNPK, LONRF2, MCHR1, MECP2, MFGE8, MNT, MOG, MRPL48, MTSS2, MYOC, MYPOP, NDFIP1, NDUFC1, NEK7, NELL1, NIPA1, NPHP3, NPIPA1, NTRK2, OLFM1, OSBPL6, OSER1, PAN2, PANK3, PCDHB4, PCMTD2, PGF, PGGT1B, PHLPP1, PLCL1, PLEKHB1, PM20D1, PPIP5K1, PRELP, PRR12, R3HDM2, RDH5, RELL2, RGL2, RNF111, RNF169, RNPC3, RNPEP, RPAIN, RWDD4, SAP30L, SECISBP2L, SEMA4G, SENP7, SERGEF, SHISA2, SHISA4, SIAH1, SLITRK2, SNX1, SPPL3, STKLD1, TDRP, TENT5C, TEX2, TMLHE, TMOD2, TRIM52, TSHZ1, UQCR11, USP21, USP45, VAMP2, VAPB, VPS13A, VPS13C, WDR3, XYLT1, ZBED8, ZBTB22, ZFP1, ZFP41, ZMYND8, ZNF224, ZNF25, ZNF334, ZNF532, ZNF559, ZNF621, ZNF77, ZNF862, ZNF879

Column: mmc2.xlsx-Table_S1-magenta
Genes (412): AARS2, ABHD14B, ABTB2, ACCS, ACP5, ACTMAP, ADAM23, ADAT1, ADSS2, AEBP1, AGBL3, AIF1L, AKT3, ALAD, ALDH1A1, AMT, ANK2, ANKRD18A, ANKRD36C, ANKRD50, ANKS1B, ARHGAP39, ARHGDIA, ARID1B, ARL15, ARSD, ASPA, ATG4C, ATG9A, ATOH8, ATP5MC2, AUH, AXIN1, B4GALT3, BABAM2, BCHE, BCKDHB, BFAR, BICRAL, BNC2, BOLA1, C11orf71, C11orf96, C12orf76, C14orf93, C17orf100, C1QL1, C2orf68, C2orf76, C9orf43, C9orf85, CADPS2, CAMK2N2, CAMKMT, CARD16, CASP1, CBX4, CC2D2A, CCDC121, CHCHD6, CHD1L, CHD3, CHP1, CHRM1, CHST9, CIAPIN1, CLHC1, CLK2, CMTM4, CNRIP1, CNST, COL9A1, COX5B, CTSF, CYBC1, CYP27A1, CYTH2, DAPK1, DCAF16, DCAF7, DCLK1, DGKQ, DHFR2, DIRAS1, DNAJC5G, DNPH1, DPP10, DUSP19, DVL3, DYNLL2, EDNRB, EFHD1, EFNA2, EFNB3, EFR3B, EID2B, EIF4B, EIF5B, ENTREP1, EOMES, EPC2, EPHA5, EPM2A, EPM2AIP1, ETNK2, FAHD1, FAM13B, FAM149A, FAM193A, FAM222B, FAM53B, FAM78B, FANCL, FARP2, FBXL14, FBXL16, FBXL17, FBXO11, FBXO17, FBXO7, FBXW7, FCSK, FHIT, FLCN, FMNL2, FOXE3, FRAT1, FRAT2, GAA, GABRG2, GADD45G, GALT, GANC, GARRE1, GAS2L3, GDPD5, GGNBP2, GHDC, GJA3, GNG7, GPC4, GPD1L, GRINA, GRK3, H2AC25, HES1, HESX1, HEXD, HIBCH, HLF, HMBOX1, HMCN1, HNMT, HOGA1, HOXD1, HOXD4, HOXD8, HS1BP3, HSD17B14, HSF4, HSPA12A, HSPB2, ICA1, IGSF11, ILDR2, INTU, JRK, KAT2B, KIF13A, KIF3A, KLHL24, KLHL29, KLHL41, KLRF1, KMT2E, LAMC3, LARP7, LDB3, LENG9, LINGO2, LIPT1, LPCAT2, LRCH3, MAGEC1, MAGEE1, MAML3, MAP2, MAP3K11, MAP3K3, MAU2, MBLAC2, MDGA2, MED28, METAP1D, MGAT5, MID2, MIMS2, MINDY1, MINK1, MLIP, MLST8, MS4A14, MS4A7, MSH3, MTMR10, MTR, MTX2, MXI1, MYCBP2, NALF2, NAPEPLD, NATD1, NDUFS1, NELL2, NFIA, NHLRC3, NICOL1, NKRF, NLGN1, NOA1, NOL3, NQO1, NR3C2, NRSN2, NTPCR, NUDT13, NUMBL, OCEL1, OPN3, ORAI3, OXCT1, P2RX7, PABPC3, PABPC5, PAGE1, PAK4, PATZ1, PAX3, PCDH7, PCGF3, PCSK1N, PDE3B, PEX12, PFDN5, PGCKA1, PHETA2, PINX1, PIP4K2A, PIP4P2, PKNOX2, PKP4, PLCG1, PLEKHG4, PLP1, PLTP, PNISR, PNMA6A, PODXL2, POLG2, POLR1D, POU3F3, PPFIA3, PPM1N, PPOX, PPP1R3C, PRAME, PRKAB2, PRKCE, PROM1, PRR19, PTER, PTOV1, PYCARD, PYHIN1, RAB29, RAB40B, RAD23A, RAD9B, RAP2A, RAPGEF2, RBBP6, RBM15B, RBM6, RCBTB1, RCBTB2, REV3L, RGS20, RIPOR2, RNF115, RNPEPL1, RPL36A, RPS12, S100A7, SACK1H, SAT1, SAT2, SCFD2, SCG3, SCYL3, SDHAF4, SECISBP2, SELENOH, SESN1, SESN3, SETDB2, SGCD, SGSH, SH3BGRL2, SH3GL2, SHANK3, SHARPIN, SHF, SHPRH, SLC18B1, SLC22A25, SLC25A36, SLC27A1, SLC35A1, SLC35D2, SLC35F2, SLC46A2, SLC6A16, SMARCD2, SMIM29, SNU13, SNX27, SOX10, SPHKAP, SPSB3, SRPK2, SRSF6, ST14, STAT6, STIM2, STK32A, STXBP4, SUOX, SUPT4H1, SWAP70, SWT1, SYCP3, SYNGR4, TAB1, TAB3, TCF12, TCF25, TCFL5, TDRD12, TEFM, TERF2IP, TFAP2A, THEM6, TIGD1, TIGD4, TLE2, TMEM117, TMEM128, TMEM129, TMEM192, TMEM268, TMEM87A, TMTC4, TNFSF13, TRAF3IP2, TRAF4, TRAF6, TRAK2, TRAM1L1, TRAPPC11, TRIB2, TRIM13, TRIM36, TRIM51, TRMT61B, TRPC3, TSN, TSPAN7, TTC39A, UBL3, UCN, UST, UTP25, VANGL2, VPS36, WDR19, WDR35, WHRN, WIPF2, YPEL1, ZBTB3, ZBTB34, ZBTB42, ZBTB49, ZC3H7A, ZCWPW1, ZFHX3, ZFR2, ZFTA, ZMAT1, ZNF106, ZNF215, ZNF333, ZNF358, ZNF384, ZNF397, ZNF485, ZNF575, ZNF624, ZNF658, ZNF692, ZNF785, ZNF789

Column: mmc2.xlsx-Table_S1-yellow
Genes (1120): ABCB1, ABCC5, ABCG2, ABCG5, ABHD10, ABHD6, ACAA2, ACAD8, ACADM, ACADSB, ACAP2, ACBD5, ACO2, ACOT7, ACSF3, ACSL1, ACSL3, ADCY1, ADCY6, ADGRG1, ADO, AFG3L2, AGA, AGL, AGO4, AGPAT1, AGPS, AKAP1, AKAP10, AKAP9, AKT2, AKTIP, ALG6, ALK, ALX1, AMBRA1, AMDHD1, AMMECR1L, AMZ2, ANKMY2, ANKRD28, ANKRD40, ANKRD44, ANKRD9, ANKS1A, AP1S2, AP3M2, APEH, APH1B, APOE, APOO, ARHGAP19, ARHGAP31, ARHGEF40, ARID4A, ARIH1, ARK2N, ARL1, ARMC9, ARMH3, AS3MT, ASAH1, ASPNAT, ASTN2, ASXL2, ATE1, ATF7, ATG2B, ATG4D, ATM, ATOSA, ATP10A, ATP11A, ATP1A1, ATP1A4, ATP5F1A, ATP5F1B, ATP5MC3, ATP5MK, ATP5PD, ATP6V0C, ATP6V0D1, ATP6V0E2, ATP6V1A, ATP6V1B2, ATP6V1C1, ATP6V1E2, ATP6V1G1, ATP7A, ATP9B, ATPSCKMT, AVPI1, BAAT, BACE2, BAHCC1, BAIAP2L1, BAMBI, BANP, BBS4, BCL2A1, BCL2L13, BDH1, BECN1, BEST1, BHLHE41, BIN3, BIRC2, BIRC7, BLOC1S1, BLOC1S2, BLTP3A, BMPR1B, BOLA2, BORCS5, BPTF, BRCA1, BRIX1, BTBD8, BTC, BTN2A2, BYSL, C10orf88, C10orf90, C11orf65, C12orf60, C16orf95, C18orf21, C19orf12, C1orf115, C1orf216, C2CD5, C2orf42, C3orf38, C4orf33, C5orf22, C6orf136, CA2, CAB39L, CAPN3, CARD14, CARMIL1, CARNMT1, CAT, CBR4, CBX1, CBX8, CC2D1B, CCDC137, CCDC171, CCDC43, CCDC51, CCL11, CCNT2, CD63, CDC16, CDH1, CDH7, CDIP1, CDK12, CDK17, CDK2, CDS1, CDS2, CDYL, CEACAM1, CELF2, CEND1, CEP290, CEP68, CFAP53, CFAP57, CFAP61, CFAP68, CHM, CHMP1B, CHN2, CHPT1, CHRNA1, CHST6, CHSY3, CIAO1, CIB2, CIPC, CISD2, CLASP2, CLCN3, CLCN7, CLIP1, CLYBL, CMTR2, CNDP2, CNNM4, CNOT6L, COA3, COA5, COASY, COIL, COPS8, COQ10A, COQ5, COQ9, COTL1, COX5A, COX6A1, CPB2, CPEB1, CPN1, CPOX, CPSF2, CPT2, CPVL, CRACD, CREB3L4, CREBL2, CREBRF, CREM, CRYAB, CTLA4, CTNNA2, CTNNB1, CTNS, CTPS2, CTSD, CTSH, CTTNBP2, CX3CL1, CXorf38, CYB5D2, CYB5R5, CYP4V2, CYSTM1, CYTH3, DAAM1, DAAM2, DBNDD1, DBT, DCAF8, DCPH1, DCPS, DCT, DDX52, DDX53, DDX6, DEPDC5, DERA, DET1, DEXI, DHRS11, DHRS13, DHRS2, DHRSX, DHX32, DHX40, DHX8, DIPK1B, DLC1, DLGAP1, DMAC2L, DMXL2, DNAJB12, DNAJC13, DNAJC27, DNMT3A, DOK3, DPYD, DSTN, DTNA, DTNBP1, DUSP16, DUSP22, DUSP3, DYNC1I1, DZIP3, E2F3, E2F6, EARS2, EEIG1, EFTUD2, EGR3, EHHADH, EIF1AX, EIF2AK3, EIF3A, EIF4A3, EIF4G2, ELAC1, ELOVL7, ELP1, ELP2, EN2, ENO3, ENOPH1, EPB41L5, EPG5, EPHX1, EPS15, EPS8, ERBB3, ERG28, ESCO1, ESR2, ESRP1, ESRRA, ESRRG, ETV3, ETV5, ETV6, EVC, EVC2, EXOC2, EXOC6, EXOC7, EXOSC1, F8, FAM117B, FAM131A, FAM161A, FAM167B, FAM169A, FAM221A, FAM241B, FASTKD1, FASTKD2, FASTKD5, FAXC, FBH1, FBXL13, FBXL15, FBXO15, FBXW4, FECH, FEM1B, FGD4, FGF12, FGFR1OP2, FGG, FHOD3, FIGN, FKBP11, FLRT3, FLT3LG, FMN1, FMO4, FNIP2, FOS, FOXN2, FOXRED1, FSCN1, FUNDC1, FUOM, FYCO1, FZD9, G3BP2, GABRG3, GAK, GALNT11, GALNT3, GAREM1, GATB, GCDH, GCFC2, GCLC, GCNT2, GDF15, GEMIN8, GFM1, GGA1, GGA2, GGACT, GHITM, GIGYF2, GJB1, GLA, GLMP, GLYATL1, GM2A, GMPR, GNA13, GNAL, GNAQ, GNPDA1, GNPTAB, GOLGA1, GOLGA5, GOT2, GPAM, GPD2, GPM6B, GPNMB, GPR143, GPR157, GPR161, GPR180, GPR85, GPRC5B, GRB2, GREB1, GRSF1, GSTA4, GSTO1, GSTP1, GSTZ1, GTF2E1, GTF3C3, GUF1, GYG2, GYPC, H2AJ, HACD3, HADHB, HAGH, HAUS3, HDAC4, HDHD2, HEATR5B, HELZ, HERC1, HERC5, HES6, HEXA, HEXIM1, HEXIM2, HHAT, HIBADH, HLTF, HMGCL, HOMER2, HPS4, HPS6, HSBP1L1, HSD17B1, HSD17B7, HSDL1, HSPBAP1, HSPE1, IDH3A, IER3IP1, IFT81, IFTAP, IGFLR1, ILKAP, INO80C, INPP4B, INPP5F, INVS, IRS2, ISG20, ITFG1, ITGA4, ITGA7, ITGB1BP1, ITPK1, ITPKB, ITSN2, JADE2, JARID2, JMJD6, KANSL1, KAT7, KCNAB2, KCNG1, KDM1B, KDM3A, KDM5A, KIAA0930, KICS2, KIN, KLHL27, KMT5B, KRT13, KRT27, L2HGDH, LAGE3, LAPTM4B, LCOR, LDB1, LDHB, LDLRAD3, LGALS3, LGALSL, LGI3, LILRB4, LIN7B, LIN7C, LINS1, LNX2, LONRF1, LRGUK, LRMDA, LRP12, LRP2BP, LRPAP1, LRPPRC, LRRC63, LRRC8B, LRRK2, LRRN4CL, LRSAM1, LUC7L3, LURAP1, LYPLAL1, LZTS1, MAD1L1, MAGEB18, MAP2K4, MAP2K6, MAP3K1, MAP4K3, MAP6D1, MAP7D2, MAPK4, MARCKSL1, MARS2, MATR3, MBP, MC1R, MCCC1, MCF2, MCF2L2, MCOLN1, MCRIP2, MCUR1, MDH1, ME2, MED14, MED9, MEGF9, MEIG1, MELTF, MERTK, MESP1, METTL14, METTL15, METTL23, METTL9, MFN1, MFSD12, MFSD6L, MFSD8, MGAT1, MICAL1, MIEF1, MIEN1, MIF, MIF4GD, MIMS1, MINAR1, MINDY2, MINDY3, MINPP1, MIPEP, MISO1, MITF, MLANA, MLPH, MLX, MLYCD, MMS19, MOAP1, MOB1A, MOB3B, MOCOS, MPPED2, MREG, MRPL27, MRPL34, MRPL35, MRPL43, MRPL44, MRPL46, MRPL57, MRPL58, MRPS18B, MRPS23, MRPS25, MRPS30, MRPS31, MRPS7, MRS2, MSI2, MT-ATP6, MT-CO2, MT-ND2, MT-ND4, MT3, MTCP1, MTFMT, MTHFR, MTMR4, MTNAP1, MUL1, MXRA7, MYEF2, MYLIP, MYO9B, MYOF, MYSM1, NAA60, NADK, NAGA, NAGLU, NAGS, NAP1L5, NARS1, NAT9, NAV2, NAXE, NBPF8, NCBP2AS2, NCK2, NDUFA10, NDUFAF8, NDUFB1, NDUFB10, NDUFB3, NDUFB4, NDUFB5, NDUFB8, NDUFS3, NEDD4L, NEDD9, NEK9, NEMP2, NFU1, NFYA, NIN, NIPBL, NIPSNAP2, NIT2, NLRX1, NME1, NME4, NMT1, NNT, NOAZFP, NOL11, NOL7, NPAT, NPC2, NPEPPS, NR4A3, NRBF2, NRTN, NSG1, NSUN3, NT5M, NUDT14, NUDT7, NUFIP2, NUP93, OAT, OAZ3, OCA2, OFD1, OGDHL, ONECUT2, OPA1, OR2C3, OSBPL1A, OSBPL3, OSBPL9, OSGEPL1, OSTM1, OTUD7B, OXLD1, PACSIN2, PAEP, PAFAH2, PAG1, PAIP1, PAK1IP1, PAOX, PARD6G, PARL, PARVB, PCBD1, PCCB, PDE10A, PDK2, PDK3, PDP2, PDZK1, PECR, PELI2, PEMT, PEPD, PEX1, PFKFB4, PGAP4, PGAP6, PGBD4, PGBD5, PGM1, PHACTR1, PHAF1, PHB1, PHF23, PHYH, PHYHIP, PI4K2A, PIK3C3, PIK3CB, PIK3R1, PIK3R4, PIKFYVE, PIP4K2B, PIR, PITRM1, PJVK, PLA2G7, PLAAT3, PLEKHA1, PLEKHA5, PLEKHB2, PLEKHO2, PLK3, PLXNA1, PLXNC1, PMEL, PNLIPRP3, PNPLA4, POLR3G, POP1, POU3F1, PPA2, PPCDC, PPIL1, PPM1L, PPP1CB, PPP1R21, PPP1R26, PPT1, PRAMEF11, PRCD, PRDM15, PRDX3, PRG2, PRKAR1A, PRKCD, PRKCZ, PRKD3, PRMT2, PRMT7, PROS1, PRPSAP1, PRUNE2, PRXL2A, PSAP, PSEN2, PSKH1, PSMB4, PSME3, PTGR3, PTPMT1, PTPN18, PTPRM, PUDP, PUS10, PVALB, QDPR, QPCT, QPCTL, R3HCC1L, RAB11FIP2, RAB11FIP4, RAB17, RAB18, RAB27A, RAB31, RAB38, RAB5B, RAB7A, RABGGTB, RAI1, RALGDS, RANBP10, RANBP9, RAP2B, RASSF3, RDH11, REEP6, RELCH, RETREG2, RETREG3, RGS10, RGS12, RGS9BP, RHOBTB1, RHOT1, RILPL1, RIMOC1, RING1, RIOK1, RIPK4, RMC1, RMP64, RNASEH1, RNF13, RNF135, RNF144A, RNF144B, RNF157, RNF182, RNF2, RNF43, RNF8, RNFT2, RNMT, ROBO2, ROBO3, RPL27, RPL38, RPP25, RPP38, RRAGD, RREB1, RRN3, RSAD1, RTN4R, RTP4, RUFY3, RUVBL2, S100A1, S100B, SACM1L, SCD, SCO1, SCOC, SCRN1, SDCBP, SDHB, SEC11C, SEMA4F, SEMA6A, SENP8, SEPHS2, SERINC5, SETD6, SFMBT1, SFT2D2, SFXN1, SFXN4, SGSM2, SGTB, SH3BGRL3, SH3TC1, SH3TC2, SHTN1, SIRAL2, SIRPA, SIRT5, SLAIN1, SLC11A2, SLC15A4, SLC16A6, SLC17A9, SLC19A2, SLC1A4, SLC23A2, SLC24A1, SLC25A12, SLC25A16, SLC25A32, SLC25A4, SLC25A44, SLC25A5, SLC26A11, SLC27A3, SLC2A11, SLC31A1, SLC35G1, SLC38A6, SLC39A6, SLC43A3, SLC44A3, SLC45A2, SLC46A3, SLC49A4, SLC4A1AP, SLC60A2, SLC66A1, SLC67A1, SLC67A2, SLC6A15, SLC6A8, SLC9B2, SMAD2, SMAD4, SMARCAD1, SMCR8, SMIM1, SMYD2, SNAPC5, SNCA, SNF8, SNX10, SNX11, SNX30, SNX4, SOAT1, SOCS6, SOCS7, SORBS1, SORD, SOS2, SOX13, SP140L, SPACA3, SPATA20, SPATS1, SPATS2, SPECC1, SPG21, SPINK1, SPR, SPRING1, SPRYD4, SPSB1, SPTLC2, SRBD1, SRD5A3, SRSF5, SS18L1, SSH2, SSU72, ST3GAL4, ST3GAL6, ST6GALNAC2, ST6GALNAC3, STAMBP, STARD13, STARD7, STRADB, STRN, STX18, STX3, STX7, STXBP1, SUPT7L, SYAP1, SYNE2, SYNGR1, SYNRG, TAF1C, TANGO2, TATDN3, TBC1D15, TBC1D16, TBC1D22A, TBC1D7, TC2N, TCEANC, TCIRG1, TCN1, TCP11L1, TCTN3, TDRD3, TDRD6, TDRD7, TDRKH, TECPR2, TEX15, TF, TFIP11, TGFBRAP1, THAP9, THEM4, THEMIS2, TIGAR, TIMM23B, TIMP2, TLCD1, TLK1, TLNRD1, TM7SF2, TM7SF3, TMC6, TMED6, TMED8, TMEM101, TMEM140, TMEM147, TMEM150A, TMEM161B, TMEM170B, TMEM201, TMEM208, TMEM229B, TMEM260, TMEM33, TMEM53, TMEM54, TMEM64, TMEM67, TMEM86A, TMEM97, TMIE, TNFRSF14, TNS1, TOLLIP, TOM1, TOM1L1, TOP6BL, TPCN2, TPMT, TPP1, TRAPPC2, TRAPPC8, TRIB1, TRIM2, TRIM27, TRIM62, TRIM63, TRIM68, TRIM69, TRMT1L, TRPM1, TRPV2, TSPAN10, TSPAN14, TSPAN33, TTC33, TTC5, TTC8, TXLNG, TYR, TYRP1, TYW5, UBE2O, UBN2, UBXN2A, UFL1, UFM1, ULK2, ULK3, UMAD1, UNK, UPP1, UQCC5, UQCRC1, UQCRC2, UQCRFS1, USF3, USP30, USP35, USP36, USP48, USP9X, UTP18, VAC14, VARS2, VAT1, VCF1, VEPH1, VMA22, VPS11, VPS18, VPS26C, VPS33B, VPS4B, VPS52, VPS53, VWA8, WASHC5, WDFY1, WDR17, WDR26, WDR46, WDR7, WDR81, WDR91, WIPF3, WIPI1, WRNIP1, XPNPEP1, YPEL4, YTHDF2, YTHDF3, YWHAZ, ZBTB10, ZBTB38, ZBTB41, ZBTB9, ZC3H12C, ZC3H13, ZC3HAV1L, ZDHHC17, ZEB2, ZFX, ZFYVE1, ZFYVE16, ZFYVE26, ZFYVE27, ZNF232, ZNF24, ZNF280C, ZNF317, ZNF322, ZNF382, ZNF396, ZNF407, ZNF469, ZNF518A, ZNF571, ZNF589, ZNF638, ZNF641, ZNF652, ZNF703, ZNF704, ZNF706, ZNF717, ZNF749, ZNF786, ZNF830, ZNF853, ZRANB1, ZRSR2, ZSCAN4, ZSWIM7
